Paper: PMC10293821
Gene lists read by software from the paper's tables and supplementary files (Rummagene). Names were converted to human gene symbols, whatever the organism studied; row order is not kept.

Column: pnas.2306318120.sapp.pdf-0-Unnamed_0
Caption: Appendix 01 (PDF)  Click here for additional data file
Genes (11): CASP1 GAPDH HMOX1 IL1B LY96 NLRP3 SLC48A1 TLR3 TLR7 TLR8 TLR9
